Paper: PMC8742000
Source: Rummagene, which extracts columns of genes from supplementary tables. Genes are given as human symbols even where the study used another organism, and not in the table's order.

Column: 41598_2021_3964_MOESM1_ESM.docx-1-Gene
Caption: and its corresponding metastases. By performing an integrated methylomic and transcriptomic approach (Supplementary Fig. **1**)  Supplementary Information
Genes (46): ARHGAP21, BAIAP2, CACNA1H, CHD7, CMSS1, COL9A3, CTF1, DMRT2, EFEMP2, EFS, EIF2B5, ENPP2, FERMT3, FZD6, GSTP1, IFT140, IRX1, KIFC2, KLF10, MAP4, MCRIP2, MEGF10, MROH6, NAT14, NECAB2, PARP10, PITX2, RAB40C, RBM15B, RCOR2, RGS20, RIMS4, RUSC2, SGK1, SHC4, SLC9A3, SOX8, TMC6, TNFRSF1B, WNK2, ZBTB47, ZC3H3, ZFP57, ZNF296, ZNF517, ZNF532

Column: 41598_2021_3964_MOESM1_ESM.docx-2-Gene
Caption: and its corresponding metastases. By performing an integrated methylomic and transcriptomic approach (Supplementary Fig. **1**)  Supplementary Information
Genes (13): AGPAT4, ALX3, CIMIP2C, HES5, ITGA5, KIF25, KLF11, NFIC, NHERF2, RCN1, SEMA3B, TMEM151B, ZNF578
